Gene lists read by software from the paper's tables and supplementary files (Rummagene). Names were converted to human gene symbols, whatever the organism studied; row order is not kept.

Genes (17): AHR SIRT1 MFF CYP2C18 CYP3A4 RAF1 TFAM CYP1A1 SIRT3 VDAC1 CYP2D6 HTRA2 COA6 NRF1 OPA1 CYP1B1 PRDX3
Column: mmc1.docx-0-Gene_Names

Paper: PMC11387532
